Gene lists read by software from the paper's tables and supplementary files (Rummagene). Names were converted to human gene symbols, whatever the organism studied; row order is not kept.

Genes (5): CTH, GAPDH, PSAT1, PSPH, SLC7A11
Column: oncotarget-08-30395.nxml--RT-PCR_primers
Caption: to the manufacturer’s instructions. The primer sequences used for RT-PCR are depicted in Table **1**  The primer sequences used for RT-PCRGAPDHSLC7A11CTHPSPHPSAT1

Paper: PMC5444751
